Paper: PMC9365674
Source: Rummagene, which extracts columns of genes from supplementary tables. Genes are given as human symbols even where the study used another organism, and not in the table's order.

Column: JEM_20220038_TableS9.xls-ETP_LiteratureSearch-Genes_enriched_in_ETPs_from_literature
Caption: the greatest module scores in the cells we called ETPs (Fig. 5, H–J; and **Table S9**)  shows gene modules used to identify zebrafish ETPs  Click here for additional data file
Genes (20): BCL11A CD27 CD34 CD44 CEBPA GATA2 HES1 HHEX HOPX HOXA9 IL7R LMO2 MEF2C MEIS1 MYB NOTCH1 NPTX2 RUNX1 SPI1 TAL1
